Paper: PMC7886467
Source: Rummagene, which extracts columns of genes from supplementary tables. Genes are given as human symbols even where the study used another organism, and not in the table's order.

Column: medi-100-e24608.nxml--SYMBOL
Caption: of SNPs, information on their location in chromosomes and genes is presented in Table **1**  Basic information about the study SNPsCSMD1PINX1FAM167A–CCN3LINC00964MSRASMARCE1P4
Genes (5): CCN3, FAM167A, PINX1, CSMD1, MSRA
